Paper: PMC7989210 (part 2 of 3)
Source: Rummagene, which extracts columns of genes from supplementary tables. Genes are given as human symbols even where the study used another organism, and not in the table's order.

Column: 13148_2021_1043_MOESM11_ESM.xlsx-Supplementary_Table_3A-Gene_symbol
Genes (1876): DDX3X THOC2 ZBTB40 MGST1 SLC29A2 KBTBD13 DIPK1A TCP11L2 TFPT RAB3GAP2 ATP6V1G2 DPH1 OLFM4 ADAM18 IL10RA YAP1 LDHA PFN1 ABHD11 ENPP1 B4GALNT1 B9D1 RETSAT ZNF521 DMAC1 LSAMP GPR180 MFAP2 AFF1 RAP1GAP2 TRAPPC6A S100A1 FOSB CLEC2B B3GNT9 RPS12 HECA ABCC9 F2RL2 DNAJC10 HAS2 ABCA8 PTPRG HS6ST1 TMX4 ZNF638 ERICH2 LNP1 HERC3 TMEM163 LARP1B SGCD ATP11C NR4A1 LRRC49 COX8A MAP2 SIAH2 ZNF844 LPP RNF122 SLC31A1 DNPH1 PCDHGA11 VGLL3 CPNE5 SLC25A6 TSPAN32 TTYH2 TMOD2 DMC1 FAU CLNS1A MED30 SLC4A3 BPI MARK3 TMEM178B RERGL MEI4 CDC26 CRYM RAD23A SOCS6 YTHDC2 BIRC2 ASXL3 PPIP5K2 ARHGAP29 NEURL2 HMGB2 NUFIP2 SPAG16 UQCC2 RNF145 ABCC5 ADAMTS5 HMOX2 FAM78A AFMID DISP1 ITPKA AKAP9 ANAPC13 ZFPL1 VPS37B ADAP1 ADA2 NUDT7 ERG RDX YIF1A SMTNL2 ACSL3 ICA1 MNS1 RNF152 PER3 MED13 RGS9BP TPM3 CITED2 TBC1D7 LGR4 LILRB5 UBE4A C6orf89 MDFIC S1PR1 LUZP1 TNFRSF10D MBNL3 RELN ERBB4 AKR7A2 GUCY1A1 PIK3IP1 LBH GAREM1 DOCK11 PRKACA TRMT9B ABCC8 IRX1 CAMSAP3 GRID1 NUDT3 FCN3 PLAU TGFA NES PELP1 STEAP2 SHISA2 TNFAIP2 MRTO4 TNIP1 TES NEK10 MCFD2 PEX16 SELE TSPAN9 RALA KATNIP P2RY2 SH3RF3 MCTP2 RTN4RL1 RALGAPA2 C1QTNF3 PRXL2A FER SLC46A1 SGPP2 LEFTY2 ASPN NRIP3 RIPOR3 FGF12 FAM177A1 TUFM COX7A1 FGD1 SYNDIG1 EHF NALCN NCOA1 C10orf71 PSMB2 DDAH2 DLC1 MTCL1 PCDH15 CRACD IREB2 SELENBP1 DNAAF3 MTUS2 PLCL1 CORO1C FRMD8 RHOBTB1 PAFAH1B1 LRATD2 SNAI3 CCDC25 TIMELESS EIF3I STEAP4 FAM133A NPM3 NXPE3 ETFDH ABCA6 EXTL1 SUPT5H ITPRIP IGSF3 PPARGC1B ARFGEF2 SYNGR2 TRIM5 ABCA7 SMYD2 TRAM2 PPIP5K1 SKAP2 IRX2 FZD5 MEGF9 BORCS8 SLC7A1 FAM120AOS LRRC8D TXNL4B SLC1A1 LASP1NB TCN2 ADH1C PPP1R3D DENND5B OCRL CALHM5 VXN PPCS DYRK1B STK26 ACYP2 KCNMB1 KIAA0040 ITGAE PMVK SEMA5B NT5C2 SNRNP48 UTP14C B4GALT1 DCLK2 SPPL2A LPCAT4 ARMS2 GATD1 MPC1 SMIM30 CADM3 ZC3H11A BMP7 COX7A2L DDT ATOSB LMAN1 TPPP HACL1 OPN3 PDP1 COPZ2 TCF20 NHLRC2 TOMM7 NACAD BCL2 PPFIA4 NPPA TUBA4A FBXL4 MFSD1 LIN7B MLLT11 IVD ADAM11 ZNF426 PDIA4 NKX3-1 CYS1 TEAD1 MYL6B ASB18 SEL1L PPP2R2B RC3H2 TESK2 GPM6B TMEM132B PIK3C2A MTMR9 COQ4 ISCU ORC5 PTPRK MARK4 TEK SPARCL1 UBR3 PRKAB1 RAB27A NPR3 LPAR3 SOCS2 CDHR1 OTUD4 GRIN3A CORO6 IL1RN POLR2E BEST1 EBF1 IL33R COL9A1 CCDC74A ESM1 TRNP1 CPD ACSL1 RIF1 TRPM7 STEEP1 MAP2K5 NECTIN1 HBA1 SLC9D1 PPCDC ADH1B ACACB ADAMTS9 CCL2 MFAP4 NME1 PLA2G2A PAQR9 SERPINE2 FSCN1 PCBD1 TMEM134 CA14 UCP2 PCNT PEG3 STARD7 RAB24 SLC39A14 C1orf105 PLCL2 COX7A2 ACVRL1 FAM222A HEPACAM DUSP15 CCDC85A ZDHHC17 RAB11FIP3 MOAP1 RPS18 SMIM29 NFYA HIVEP3 PLP2 CTF1 CYSRT1 RAB7A FRMD3 DYRK3 WIPI1 SERINC5 PLEK PAIP2B ATP6V1A VSIG4 TRPM4 IFNLR1 PDPK1 MYL7 PLXNB1 RAB33A CHLSN DNAH3 TNFRSF4 MYOZ1 MIER3 EDN3 YIPF4 GALNT16 QPCT SQSTM1 PLEKHH1 CHCHD5 MINDY2 GADD45B FBXO44 PACSIN3 CD109 CNKSR1 ADAM19 COQ8A TMEM143 MPPE1 GRAMD2B DCUN1D3 PARVB NMNAT3 EFHD1 HBA2 NOL3 SEC31A SLC25A23 LNPK LRRC1 MLEC ESYT2 HNRNPL GPR173 PCNX4 MKRN2 G0S2 FGFR4 CNTN3 ADAM9 RHAG AP3M1 PENK DIPK1C PLEKHB1 PDE7B B3GNT5 CYBB MSRB2 KLHL23 PFDN4 PI16 SHE SSTR5 DYRK4 FRZB GPNMB SBDS ZNF518B TEAD3 AQP9 CHADL SLC5A1 UBE3C MYBPC3 GATD3 TFPI2 S1PR3 UQCR11 CCNJL POLD3 MAB21L1 USP31 IL6 EMP2 IL13RA1 MARVELD2 RASGRF2 ADAMTS4 TMEM170B RRAGC GLA MTDH SLC26A4 PHACTR2 PYGO1 SCN1A AK5 SH3KBP1 PHF6 ZNF415 DDR1 PLD6 KIAA1191 CREB1 ICE1 SOCS3 MIEF1 NDUFA10 C2CD4C NRIP1 FAM20B SPTY2D1 FRS3 MMP24OS AP2M1 RPL27A SNCA VEGFB PRLR FAIM2 HEATR5A PKIG GRIN2A IER5 RAVER2 PABPC1 MALT1 PTPRR ATP5PO UBN1 SHPRH P2RX1 USP11 DMXL2 BCL3 WNK1 AKIRIN2 CERS6 APOBEC2 LRRTM4 ZBTB34 COA5 MRPL46 UHMK1 NMRK2 ACTA1 SEZ6L IFT22 ARHGAP5 OMD NDUFA9 CDK14 GNB3 UCHL1 GCOM1 CAPN3 AGAP1 STXBP6 ADCY1 MED12L OSBPL3 ZNF652 TOGARAM2 KIF21A ADRB1 TNFAIP8 PLD4 CYP2J2 ST3GAL5 FAM199X CCDC159 DLD CEBPZOS LRMDA HTRA1 KLHDC9 H2BC21 NCDN SON TOB2 NDC1 PDCD1 OPA3 HOXA3 GALNT15 DRG2 UNC80 CHDH ADRB2 PRRT3 SLCO2A1 PLPP3 IL1R1 F13A1 NCALD PCDH20 SLC16A9 SMIM10L1 RCC1 BFAR KIFC2 PDGFRA HECTD1 SLC25A24 DDX19B ELK4 GTF2IRD2 SRRD KIAA0232 GABARAPL2 FADS2 DENND4B NR2C2 PCCB HMGN2 SLC38A4 GCHFR PSAP NKG7 RAD9A GATA5 KCNJ8 CLN8 HMOX1 MRPL57 HK3 CDKL5 SLC30A2 MPPED2 RAB26 PPDPF ZNF518A SCN8A TAF10 CREG2 LEF1 KIF1B TCF19 ZNF688 MAP3K1 C7 AMZ2 TBCA SYNE3 UCMA ZDHHC9 NPTN CPLX1 DES SDSL HOMER3 KCNK2 GLRB NUP205 IFT43 ABCA5 GPRIN3 HSPA2 GPD2 KCNA7 DNTTIP1 CD163 ARL16 KCND3 C1orf122 PLCE1 CEP85L CPT1A IRF6 TAPT1 KRAS MTMR10 CHST7 TYRP1 CRKL UBXN7 AMD1 HMGCS1 C3 REPS2 CTHRC1 ADAMTSL4 RIPK1 FGF11 TADA3 SLC26A2 ZNF318 EFHC2 RAB14 PDE4B TIGD1 AGTRAP GPR157 CLCN4 CSNK2A3 GATM FOS WDR7 CMTM4 C12orf57 SMOC2 INTS6 MSTN IFNAR2 FERMT2 APOB COMMD6 DNAAF5 FARP1 RIC8B PLIN4 RHNO1 DNAJB2 DNAJC4 THBS4 ZPR1 MMS22L TMEM245 MEAF6 KDR FSTL1 ARHGAP24 PDE11A BOD1 PCM1 COL22A1 HSF1 SEPTIN4 GNMT HEY2 NCAM2 MYO9A NPL FRMD6 SNAPIN RORB CHPT1 P4HA2 PCDH9 LCN12 ZNF770 BANF1 LAPTM5 INTS7 TMEM184C SETSIP RUNX2 RIC1 KCNJ12 IL6R PPM1H LONRF3 PVR CLBA1 SRPK1 SMARCD3 SLC16A7 H2AC6 TERF2IP SEMA4B SLC1A3 NDUFA11 SGCA CDCP1 PRDM15 PTGS2 APOL1 SLC22A5 NECTIN3 PPP1CC FAAH LPCAT3 ITGA10 EEF2K HEY1 SPACA9 POR TGFBR3 OPHN1 CCDC197 CEBPG OGDHL PCDHGA6 NOMO2 GTF2H5 RPRD1B PHLDB3 TSFM PTH1R FCGR3A PCNX1 SYNPO2L PTGS1 RPUSD4 THY1 PLOD2 RNASET2 NUDT14 UNC119B MDK PLEKHB2 SAE1 FHIP1A ST8SIA2 GPR27 MCC GRK5 ITGA2 PIK3R3 PRMT2 EDNRA ENPEP SEL1L2 ORMDL3 NGFR MYOZ3 CCDC59 PHF1 DNAJC3 FASTK RLN2 CNTNAP3 PHLDA1 SIPA1L2 ADAMTSL5 RACGAP1 ARHGAP33 SETD9 SLC25A34 ICAM1 TMED4 SLC12A6 SLC35D1 RCN1 RAB6B CHRDL2 ST8SIA6 CCDC134 TMEM26 NUP50 PHF19 TMEM242 FKBP11 OLFM1 MYL9 RPL5 ERO1B ARSI PTRHD1 RIMKLA RND3 GALK2 KLF10 CDCA2 BEX3 SCPEP1 SFRP4 EPG5 STMN1 AIF1L FRK P3H2 ATP5IF1 PTPN21 SLC16A5 ZNF41 LRRC8B LRP3 FAM219B SLC27A6 C4orf54 UQCRQ GLRX3 DOK5 ITGB8 SGCG SMAD5 ATP1B1 RGS16 MTX3 DRAM1 TMT1B PYGL GRK6 CHAMP1 LNPEP IL31RA HCN2 GRIK2 LOC400499 SLC38A5 NGLY1 HAVCR2 RBFA CHRNA4 STRBP ADHFE1 BBS4 BBLN EBNA1BP2 KIF22 ZNF33A KIF2A BOLA3 FBXW7 CSRNP3 C1orf56 SYT13 PLCXD3 CNST RHOJ ATAT1 TMEM74 C1R GUCY1A2 C1RL PLEKHA4 FOXS1 SMIM8 PCDH7 MAP3K8 PFKFB3 KLHL3 ZBTB47 KBTBD2 DELE1 RPS6KA5 LRRC32 SDHAF4 ZNF57 RIPOR2 HSD17B4 HEATR1 DCAKD HCK FAM124A CPNE4 PTDSS1 FGF7 TENM3 FASN ZCRB1 UGGT1 ADAMTS7 SCUBE2 HSPB8 ATF6B CLOCK SUCO NPAT DACT3 DMXL1 KCNMB4 NR4A3 SLC2A3 NDP LMTK1 PAK2 UBE2QL1 ZNF250 HNRNPA2B1 BLTP3A ELF4 RBM3 CXCL12 CDC50A TRPC4 ACSS3 CPS1 GRB7 TMEM65 C2CD2 LSM3 GADD45A ZNF776 FMOD PRKCD SLFN11 GMNC AOX1 PRAF2 TASOR2 LIN7C EIF4EBP2 ATP5ME MAFK CDC40 KIF13A ARID5A CABP1 IRS1 ANP32B STAT3 NFKBIZ PLP1 TSACC SLC7A2 ADAP2 BCAS4 ZDHHC14 ARK2N EFL1 SPATA13 C11orf96 ELOB ZNF347 KLHDC10 ADGRF5 SLC25A45 PRPF40B SNAPC5 SYTL5 F8 TSEN34 FGF1 IL20RA SNRPN CD38 ENTPD6 ARHGAP1 PLA2G15 OARD1 RXRA SOAT1 TM9SF3 ZNF264 SDK1 SLFN5 CERS4 BOLA1 RALGAPB PLXDC1 RNF126 TP53INP2 MYL12A SLC8A1 PDCL3 RALYL C19orf25 EPHB4 CIART SLC15A2 TRIM37 PHACTR1 CBLN1 GABRE ALG11 SRRM4 MEA1 FXYD3 GRB14 RRAS ITGBL1 ZNF71 NECAB3 PSD3 PCDHGA7 TPD52L1 TM7SF2 DPP8 LPIN2 BMERB1 SCG5 VEGFD MYL5 CAMK2B GPR155 KITLG MASP1 GABRB3 PYCR2 LRRC2 PLTP COL16A1 DNAJC16 COX5B ARL2 NTRK1 HEXIM1 DENND11 CRPPA C1orf54 ATP5MG BRI3BP MCAM PAFAH2 PSENEN HCRTR1 PFKP DLK1 CRYAB TP53BP1 MKRN2OS MAP2K1 CFAP263 INPP5F APOOL KCNC4 HIGD2A CLCN3 CXCL9 EPS15 ETS2 PCDHB14 POU2AF1 CSPG5 DISC1 NBEAL2 MTLN TCF24 TTC39A R3HDM2 EGLN1 LTBP1 JAK2 CHD5 BRSK1 MICA BRINP1 NAPEPLD GCNT2 RPS6KA3 NPM1 JMJD4 PPP2R2A MORN4 GYS1 TSR2 LMOD2 SERPINA5 ACTR2 GPR4 ZNF365 DENND4A PDHB SAMD4A ZC3H12C COBLL1 STAU1 TMC6 PDGFRB CFAP251 TENM2 LRRC8E UBB SGMS2 PKHD1L1 PLIN5 IAH1 PANK2 CDC50B FAAP20 TRIP13 FIBP LRP12 CAB39L MAPK14 OPN5 TGFB3 WRN ATAD1 POLL DIO2 SLC36A4 FHL2 MACROD1 TRIM41 RPS3 CHGB SLC27A4 ZFAT SETX SELENOI CBY1 SLC25A5 MIOS VSTM2L HBB SOX15 UQCC5 PRXL2C PGM2L1 TENT5A ACOT2 DOK7 SLC38A1 NR4A2 EXOG RASSF4 PEX11G CLEC1A KLC1 CDK6 IGSF1 ODC1 KCNN2 MYH6 ZNF414 ASB15 C14orf132 JMJD6 MPZL1 BARD1 CYP1A1 SLC29A1 MFHAS1 ACTN2 ARHGAP31 ZMPSTE24 NSG1 RAB20 EPN2 FAM167B PRKCI GNG5 AFF4 ACE2 PPTC7 PPIL3 ARL5B CSTB MAP3K7CL SNX8 CFI ETS1 AASS ETNPPL CDC42BPA TBC1D5 TGFBR2 C9orf78 PDE4A SMIM19 TRPT1 ESRRG ARHGAP26 TUBA3E NAA50 NUBP2 AZGP1 MBOAT1 PFDN1 GADD45G ALKAL2 RNF111 SHLD1 SDF2L1 PLAAT1 C4orf36 SLCO4A1 BTNL9 SPTLC1 ELANE POFUT4 TGFB2 TFRC ZNF260 IL17D MAPK1 YWHAZ URB1 EDA VPS36 SORCS1 LYRM9 B3GALT2 CEP112 FAM228B CLIC6 CSNK1A1 ZFYVE9 CALCOCO2 SMARCE1 AQP10 WDFY2 CADPS2 VIT TM4SF18 ELF3 DTD1 TMEM140 PREX1 SDCBP MYH2 POLR1E SPX NIPAL1 TCEA2 MBP EXT1 AEN SPART CXCL1 TBX18 TTLL7 DLK2 C1orf115 EDEM3 ZNF562 LYVE1 URB2 ZBED1 TTC9 TARS2 MCTP1 ZBTB43 SLC36A2 HSPB6 SLC44A5 UBALD2 FRYL LRP4 LBR XG BTBD3 TDRD9 P2RX6 MFAP3 ABCB1 MYBL1 KLF15 MAP4 GPRC5A PRIMA1 NDUFB1 IL17RB KAT6B TRAK2 RPS6 CHN1 TMEM231 ADCYAP1R1 CEACAM1 TNNT1 NAV1 HPS1 TMTC2 KCNK3 SKIDA1 KCNJ5 NEGR1 GPA33 RPS10 NARS1 STXBP5 AGPAT3 GTF2H2 AEBP1 PNKD NKIRAS2 DCAF8 SH2B3 BMP5 DUSP26 SMCR8 TOMM22 S100A10 TMBIM4 SLC16A1 TSC22D1 SPOCK1 PRKAR2A VAT1L PPP1R12B FLT1 CCDC47 ADAMTS12 GRIK3 GNG12 MT2A IFI6 DVL3 MTURN EREG ETV4 VGLL2 COX6C NUP188 U2AF1L4 SLITRK4 TRIP11 RANBP6 KCTD20 NANOS3 ATP1B4 ARHGAP4 EYA3 ZRSR2 MBTPS2 SUSD1 ST6GALNAC4 NACA AMPH G3BP1 SOS1 TBX20 PHACTR3 PPP1R1A H2AC25 CACNA2D3 AP1G1 SHF CIPC KCNIP2 VSIR RGS6 SHB NRXN1 KCTD12 TMEM87B RDH10 CCN2 ZNF610 PPP4C PTPN4 ATF6 GNS HSD17B14 IMPACT SLC38A3 DOCK2 IL17RD S100A6 TRAPPC2L ATP5MJ CRISPLD1 KIAA1755 RAP1GAP POPDC1 ZNF45 MET FAM217B HEATR5B CXADR TRIM38 SLU7 MYLK3 MGST3 SPTLC3 NOCT SIGLEC9 RALGPS2 APIP SPHKAP CHL1 LLPH LETMD1 ALDH4A1 SLC1A7 FIBIN MGAT5 LCA5L LYPLAL1 DDAH1 TNFRSF19 PPP1R15A BMPR1B KDM7A IL11RA ADAMTS15 SCN2B TNFRSF10B RNF144A ZNF329 PTPRU ENPP4 PIP5K1B NR1H3 GPD1L OSMR HAPSTR1 TFPI DBP ANKFY1 HOOK1 KIF1A SLC2A13 PRR16 HMGCL EDEM1 RENBP SLC19A3 CACHD1 GDF6 RSU1 SCARB2 SPATA4 SPMIP6 ZNF460 DHX15 PLA1A TUBA3D BLM GPT2 PHKA2 RNF157 ASIP LYAR TSTD3P PCBP2 ATP1A1 TMEM42 FBXL12 NBEAL1 STRIT1 SDE2 NAP1L1 UNC13D PDPN NPIPB2 PDK4 VIPAS39 NBEA SGK1 GALC PIK3CB CCDC28A COL5A3 VPS13D KRT19 DAD1 ANKRD26 NXPH4 RIN3 TMEM168 DAAM1 PEX7 ZNF608 C16orf89 RDH14 PDGFRL ZDHHC23 FMNL2 TANGO2 GPSM2 SKA2 DHRS3 CDS1 NCEH1 C14orf119 LSP1 PER2 PEG10 DUSP5 ITSN2 C1orf198 WTIP INPP4A C5orf46 AP2S1 PROM1 HMGCS2 CCL11 MTAP KLHL32 PACS1 GPD1 DERL3 ACTMAP NBAS USO1 ZCCHC2 HSPA12A EXPH5 IGFBP3 NDUFAF3 LRRC58 PSMD5 KCNJ2 ADGRL3 PLAUR CES2 IFITM2 SLC9A6 NCKAP1 SULT1A1 S100A13 ALPK2 CHCHD6 IL18R1 ODAD2 ANKRD13A GHITM APOE P2RY13 RNF24 GCSAML MAEL CLIP3 EDA2R CLIC1 SHMT1 CPAMD8 TKFC LRP2BP SECISBP2L PSMD8 AGBL5 ZNF852 MKLN1 TPO RPL22L1 IDI2 LCLAT1 LRTM3 TMTC1 ARHGEF3 SH3D19 RASL11B PALLD NEK6 BIRC3 CXCR4 KLHDC8B MRPL37 MEIS1 ISG15 CCDC85C MAP3K3 MRPL40 CYB5R1 LGALS4 AKR1C1 TPM1 PSMG4 LRRC7 CLGN BGN CFAP68 A2M ARRDC3 WWC1 VPS13C MEIS2 LAPTM4A EFNB2 FURIN RAB12 ATL2 DPM1 GALNT18 AQP4 SLC12A2 DEPP1 HAAO AVL9 RPL10A LRRN3 MYZAP DPY19L1 NT5M ENPP2 INTS8 ANKRD52 FEZ1 GABBR2 RHCG FAF2 CCND1 GFPT2 FGF10 SPATA20 RNASE2 GDF15 HIC1 RBFOX1 ZNF292 CFD TENT5C PTGR3 SH2D2A GAB2 DIRAS1 SEC61A1 QTRT1 TTPAL COL28A1 UBL7 H4C8 FCGR2C PLEKHA1 EFNA1 C11orf71 ZFX RAB30 BMAL1 GLYR1 MYL2 AASDH IL6ST DNAJC30 ZNF277 ZSCAN18 PRDX6 ZDHHC5 ZBTB18 WIPF3 MARCO TSC22D3 ZBTB44 BMP8A RD3L GZF1 CYTL1 TMEM63C RNF168 MSC TCEAL4 ADGRD1 BORCS7 C6 XPA SYF2 NFAT5 SAA1 OSCP1 DHRS7C ANGPTL4 ANGPT1 ATP1A4 SAMHD1 INPP1 KCNE1 NAP1L3 IRX6 TNFRSF1A ANPEP RAD9B TMBIM6 CENPA C1QTNF1 TSPYL4 SPNS2 CYP11A1 LUM CA3 ZBTB21 MFN1 JAGN1 CYYR1 VPS45 HK2 TRIM2 ZNF146 THBD AR ATP2A2 CUX2 RPS8 NDNF ALDH3B1 F5 TNNI3 PRRG1 HADHA SNX22 SPRYD7 CSGALNACT1 NUDT4B P3H3 GRM1 CD300LG CTSG CACNB2 ERBB3 RGS11 HCN4 MRPS18B TMEM126B OSGIN2 NPRL3 AREG DENND4C C19orf12 LAPTM4B PCBP4 UQCR10 YPEL1 TSTD2 LYPD1 ABCA9 NDUFA2 DMRTA1 CDPF1 IDH1 GLRX SYNE2 HADHB SCO1 TLR4 NPTX2 DAPK3 CENPV PI4K2A PTER NUDT4 TSPEAR SLC9A7 COX7B DLGAP4 RPS27A SAMD12 STEAP3 CRYBG1 MSI2 ZNF853 LCN6 RBPMS TXNDC17 KCNJ4 TRMT2B CORIN LILRA6 TZMP1 RABGGTB CDON FER1L6 LTBP2 NSFL1C TC2N CARNS1 ELF2 CNOT6L PAK4 RO60 LENG1 SMYD1 AP3M2 COX14 TRAPPC4 HGD SORBS2 SEC23B MIF4GD SLC16A10 RARRES1 SERTM1 IMPA2 PYROXD2 MFN2 LCP1 KLHL31 EPHX1 AZIN1 TEX2 SLC30A4 HSD17B8 PDE4D LAYN TJAP1 NCBP1 E2F5 ZBED11 ZNF24 GGA2 SSH2 TMEM120B GRIA3 CLU COXFA4 CTXN1 WDR37 GTF2B PDLIM1 SLC25A25 TRIM25 LIFR XPOT LTK CHFR PDE3A AGTPBP1 ZNF541 NIPA1 TRAP1 ACOT4 NOPCHAP1 EML1 MGAT4B AK9 OXA1L F2R SLC24A4 HJV CST2 CD36 ARRDC2 FCER1A

Column: 13148_2021_1043_MOESM16_ESM.xlsx-ID_M610-REACTOME_EXTRACELLULAR_MATRIX_ORGANIZATION
Caption: in HCM versus control hearts were collected from Molecular Signature Database v7.1 (Additional file **16**)  Additional file 16: Table S8 Gene sets collected from the Molecular Signature Databases
Genes (301): PLG ACTN1 FMOD COL24A1 ADAMTS2 ITGAD SPOCK3 BMP4 LAMA3 HSPG2 FGA ELN MUSK CEACAM1 VWF ITGA6 COL23A1 COLGALT2 PXDN MMP25 KLKB1 CTSK COL4A2 MMP24 TIMP2 COL9A1 LAMB2 KDR ADAMTS8 SDC3 KLK2 COL26A1 ITGA10 PDGFA LOXL1 JAM3 TGFB3 BMP7 DST ITGB5 ADAMTS3 EFEMP1 FBN3 COL27A1 COLGALT1 MMP13 SDC2 ADAM9 COL21A1 LAMB3 SCUBE1 ICAM5 ITGA4 ADAMTS1 MMP1 MMP2 ELANE ADAMTS14 ICAM2 TNR DDR1 BCAN CAPN7 TRAPPC4 MATN3 COL6A5 CAPN12 COL16A1 CTSV COL20A1 LOXL3 TNXB CTSS ITGAX NTN4 CDH1 COL2A1 P4HB MFAP3 MFAP2 P4HA3 EMILIN3 DAG1 SERPINE1 SPP1 COL6A2 CAPN13 ITGA2 LTBP2 ITGAE TIMP1 ITGA11 DMD HTRA1 LUM LTBP4 ASPN CASP3 PLOD1 SDC1 ITGAV BSG ITGA3 ITGAM SCUBE3 NCAM1 COL4A4 FBLN2 ADAM8 TLL1 ADAMTS16 PLEC PCOLCE COL6A1 ITGB2 COL17A1 HAPLN1 CAPN11 DSPP ITGB4 AGRN BMP10 ICAM4 MATN1 LAMC2 DMP1 NCAN CAPN9 ADAM15 PLOD3 IBSP MADCAM1 ICAM1 COL5A3 KLK7 ITGA8 LAMC1 ITGB7 ADAMTS4 COL3A1 SH3PXD2A ITGB8 CMA1 PTPRS COL18A1 PDGFB PPIB CAPNS1 P3H3 MMP20 LAMA2 COL22A1 MMP14 CTSL COL5A2 COL10A1 MMP12 LRP4 VCAN COL8A1 MATN4 COL11A2 SERPINH1 COL12A1 TGFB2 BMP1 CEACAM6 NCSTN MMP3 PRSS2 TGFB1 CD151 CAPN6 P4HA1 CAPN10 P3H1 MFAP5 CEACAM8 MMP8 MFAP4 PRKCA CD47 VTN P3H2 CTRB1 COL9A2 COL11A1 FBN2 F11R OPTC COL14A1 COL28A1 ADAMTS9 A2M COL15A1 COL25A1 MMP7 DCN ITGB3 COL4A3 LAMA5 CD44 PSEN1 COMP PHYKPL TLL2 TTR MMP9 ACAN ADAMTS18 FGG ICAM3 PLOD2 COL8A2 FGF2 CAPNS2 PECAM1 CAPN2 ADAM12 EMILIN1 MMP16 CAPN1 COL6A3 LOXL4 ITGA5 LAMC3 EFEMP2 COL13A1 COL7A1 FBLN5 CAST CAPN8 P4HA2 ADAM10 ITGA2B CAPN15 PRSS1 LOXL2 COL4A1 CAPN3 COL1A1 BMP2 COL5A1 TMPRSS6 NRXN1 MMP10 CTSG ADAM19 THBS1 ITGA7 LAMA4 LAMA1 ADAMTS5 PCOLCE2 COL1A2 FN1 TPSAB1 FURIN LAMB1 NID1 LOX ITGB1 SPARC BGN MMP15 APP MMP19 VCAM1 TNN CASK COL6A6 COL9A3 EMILIN2 MMP11 NID2 ITGAL FGB CAPN5 ITGA9 SDC4 ITGB6 CTSB CTSD LTBP1 ITGA1 JAM2 CAPN14 TNC CRTAP MMP17 COL4A6 COL19A1 MFAP1 LTBP3 CTRB2 FBLN1 FBN1 COL4A5 DDR2 GDF5 ADAM17

Column: 13148_2021_1043_MOESM16_ESM.xlsx-ID_M8728-KEGG_HYPERTROPHIC_CARDIOMYOPATHY_HCM
Caption: in HCM versus control hearts were collected from Molecular Signature Database v7.1 (Additional file **16**)  Additional file 16: Table S8 Gene sets collected from the Molecular Signature Databases
Genes (83): SLC8A1 ITGB6 CACNB3 CACNA1S MYL3 TPM4 CACNA1D CACNG3 ITGB7 PRKAA2 PRKAA1 MYH6 ITGB3 ITGAV TNF ITGA7 SGCA ITGA3 EMD ITGA2 CACNA2D1 CACNA1F ITGA10 ITGA1 CACNA2D2 TNNC1 DMD SGCG IL6 ATP2A2 CACNA2D3 ITGA6 PRKAB2 TNNI3 TGFB3 PRKAG2 IGF1 DAG1 CACNA2D4 SGCD TGFB2 CACNG7 ACTG1 ACE CACNG8 ITGB1 TTN TNNT2 CACNG5 ACTB TGFB1 ITGA5 MYH7 CACNB1 CACNG4 ITGA2B SGCB TPM3 CACNG6 LAMA2 CACNA1C LMNA ITGA4 MYBPC3 CACNB2 CACNG1 DES ITGA9 RYR2 ACTC1 CACNB4 ITGB4 CACNG2 ITGA8 ITGB5 PRKAG3 PRKAG1 PRKAB1 ITGB8 TPM2 ITGA11 TPM1 MYL2

Column: 13148_2021_1043_MOESM16_ESM.xlsx-ID_M5935-HALLMARK_FATTY_ACID_METABOLISM
Caption: in HCM versus control hearts were collected from Molecular Signature Database v7.1 (Additional file **16**)  Additional file 16: Table S8 Gene sets collected from the Molecular Signature Databases
Genes (157): ACSL5 NBN SLC22A5 PCBD1 ADIPOR2 HADHB HIBCH ALDH1A1 UBE2L6 HCCS DHCR24 LGALS1 GCDH IL4I1 ALDOA TP53INP2 PTPRG SERINC1 ALDH9A1 HADH S100A10 NCAPH2 SUCLG2 HAO2 EPHX1 REEP6 PSME1 HSDL2 ALDH3A1 ENO2 VNN1 ACO2 CIDEA ACADL SUCLA2 PDHB ECHS1 HSD17B11 CRYZ INMT CA4 PRDX6 KMT5A PPARA GSTZ1 CPT2 MCEE BCKDHB ECI1 ACAT2 IDH3B ALDH3A2 AUH RDH11 ACADM CYP4A11 ACAA1 CD1D GAD2 PTS ELOVL5 MLYCD MAOA CBR3 TDO2 SDHD YWHAH APEX1 OSTC DECR1 MGLL ERP29 FABP1 ACSS1 FASN GAPDHS ACADVL ADH1C EHHADH ALAD ADH7 ACSM3 FH AQP7 HMGCL GABARAPL1 ACSL4 ENO3 ODC1 GPD1 METAP1 CA2 HSD17B7 ACAA2 ACOT8 NTHL1 AOC3 BLVRA IDH1 CPT1A ETFDH FMO1 AADAT CYP1A1 GLUL H2AZ1 UROD ECH1 CYP4A22 UROS LTC4S DLST MIF MIX23 GPD2 SDHC UGDH HSD17B10 MDH1 MDH2 NSDHL HSP90AA1 D2HGDH SDHA ACOT2 IDI1 HMGCS1 HMGCS2 IDH3G SUCLG1 FABP2 ACSL1 HSPH1 G0S2 DLD LDHA CPOX CRAT SMS ACADS CEL BMPR1B HSD17B4 HPGD PDHA1 BPHL ECI2 RETSAT RDH16 CBR1 RAP1GDS1 ADSL ACOX1 CA6 CD36 GRHPR ME1

Column: 13148_2021_Article_1043.nxml--Symbol
Caption: Since only **1**  Promising candidates showing the same changing direction in HCM versus control hearts at multi-omics levelsAASSABHD11ACTN2ADH1BARHGAP1ASPNATP2A2BGNC6CA3CHCHD6CHDHCLGNDDAH1EFHD1FGF12FHL2FMODFSCN1GATMGPD1GPD1LHSPA2HSPB6LDHALTBP2LUMMAP4MCAMMFAP2MYH6MYL12AMYLK3NESNPPANUDT4PDK4RAB24RRASS100A6SAA1SERPINE2SGCGSLC25A5SNCASORBS2STMN1SYNPO2LTANGO2THBS4TPM3TPPPUCHL1
Genes (53): RRAS ACTN2 ATP2A2 TPPP NUDT4 NES S100A6 ABHD11 TPM3 MYLK3 AASS CHCHD6 FMOD GPD1L SERPINE2 BGN ARHGAP1 SORBS2 SYNPO2L GATM TANGO2 EFHD1 CHDH THBS4 FGF12 HSPA2 STMN1 FHL2 MFAP2 SNCA LTBP2 RAB24 ADH1B HSPB6 FSCN1 MYH6 SLC25A5 LUM CLGN MYL12A SGCG LDHA C6 CA3 SAA1 DDAH1 MCAM GPD1 NPPA MAP4 PDK4 UCHL1 ASPN

Column: 13148_2021_1043_MOESM12_ESM.xlsx-Supplementary_Table_4A-Protein-coding_gene_ID
Caption: proteins in HCM hearts compared to controls (P < 0.05, Fig. 1d, Additional file **12**)  Additional file 12: Table S4 (A) Differentially expressed proteins between HCM and control hearts from the proteomics data. (B) Enriched GO terms and pathways by up-regulated proteins in HCM versus control hearts. (C) Enriched GO terms and pathways by down-regulated proteins in HCM versus control hearts
Genes (431): ITIH4 HIBADH OBSL1 S100A6 MAPKAPK3 TUBB2A RRAS2 COX5B NUDT2 PPIB CLTC PPP1R13L HAPLN1 FABP3 HSP90B1 DCPH1 ATP5PF NUDT4 DTNA PRDX5 CSNK2A1 SUCLG1 GANAB MMUT ORM2 SGCE ARHGAP1 CRELD1 SYNPO2L CA1 SNCA ACTR1A LDHA FN1 MCAM COL6A3 MYPN CACNA2D1 LRG1 FHL1 LARS1 MYH10 S100A1 CKB SEC22B OXCT1 MLF2 SELENBP1 ALDOA TUBB6 LAMA2 NDUFS8 ACSS3 UTRN HBD SRL LUM NDUFV1 PGRMC1 ETFDH HSDL2 SGCD SPR TPM1 THBS4 SLC16A7 PRPSAP2 HP ANKRD1 DES SERINC1 MYLK3 GC TST PDLIM1 FBN1 TRAP1 AAMDC CRAT LDB3 SORBS2 NUDT6 SFXN3 FGF12 AGRN PPP1CB CTSD CRP PLEC OGN CLEC3B HPCAL1 PYGB SUN1 MFAP5 KLHL31 ORM1 SOD3 PFKP SLC25A24 PTGFRN JPH2 DPYSL3 ME3 CP GLUD1 ABHD11 SUCLA2 SUCLG2 COL1A1 HADHA TUBA4A PSME1 ECH1 SIAE RABGGTA ANG FKBP4 NDUFS2 SYNPO DAG1 ALDH7A1 LTBP4 SVIL UQCR10 SAT2 NAMPT CRK ATP2B4 SDHC HINT1 GSTM2 FABP5 SORBS1 ATP5F1B NDUFS1 DNAJB4 DMD LAMB2 NDUFA9 SAA2 SLC25A4 XIRP2 VPS4A ALDH5A1 UQCC3 S100B PRUNE1 PTRHD1 ALDH3A2 DPM1 EPB41 RBP7 TTN NDUFB7 CA4 NDUFS5 MPI COX7A1 PRKAR1A SERPINA1 NAPRT ADH1B ASAH1 NACA FTH1 GPI CILP ANKRD2 GSTM1 MLIP COMT ASPN OPA1 MFAP2 EHD2 PCCA MB IDH2 GOT1 YWHAQ MAOB DPM3 MFGE8 COL14A1 SSBP1 FLII TECR ACAA2 ACADVL PROB1 COL1A2 BCAP31 SPHKAP YWHAE ABI3BP CYB5R3 STXBP3 LAMC1 EPRS1 PKM MXRA7 ART3 TMEM258 CHCHD6 LDHB TANGO2 MYH7 CRIP2 PLN SERPINF2 NES ACTN1 ITGA7 CMBL EPDR1 MTIF2 SOD1 DYNC1H1 TNXB PRPS1 COL4A2 CTSB TMEM109 APEH EZR PCCB RDH11 CMA1 TPPP CASQ2 TPP1 MRPS7 TINAGL1 MRPL28 RTN4 PGM5 NEXN HSPB1 COL6A2 BCO2 PALLD COL3A1 KRT31 VCL CHDH TNS1 EPHX2 PABPC1 PTER ALDH1A1 P4HB SAA4 NIBAN1 SLC25A5 HSPA12B TPM3 SGCG FAM185A TUBB4B CKMT2 CNDP2 NOSTRIN OPLAH GPD1L GSN MYBPC3 RPL6 EPB41L2 RRAGD ST13 PTCD3 CLGN CSRP3 CA3 VIM ACAT1 TGM2 ACSF2 COL6A1 COL4A1 SYNM CPA3 SERPING1 PDK4 NRAP HSPB6 GPS1 FSCN1 TUBA1B ACSS1 GYS1 POSTN SERPINH1 ALDH2 SARS2 DBI ALDOC STAT3 FBLN1 SRM ABAT LSS IDH1 HSPA2 MYL3 SF3B2 EPM2AIP1 PDE3A GHITM MYL12A PGAM2 ITGB1 HSPB2 SAA1 PYGM COL5A1 ADSS1 EML1 COL18A1 DPT CANX OBSCN HSPA4 TNC LGALS3BP GPD2 DYSF SERPINA3 PFKM C6 GPD1 FMOD PRELP SAMHD1 DDAH1 TLN1 LACTB DYNLT3 C5 IVD MCCC1 SMTN MYH4 RRAGA AASS GATM SLC4A1 SDHA NDUFA8 ATP2A2 SERPINE2 ACTN2 NDUFA7 FHL2 WARS1 COX5A RRAS TPRG1L LTA4H CTNNA1 BGN ATP5F1A MT-CO2 HSPG2 VCAN MYO1C HSD17B4 CDH2 MAP4 ACSL1 FBLN5 RCSD1 GPT CLTB COL28A1 NID2 ACAD9 NHLRC2 HK1 LTBP2 NDUFB5 MYO18A TACC2 ATP6V1A NHERF2 GBE1 EFHD1 CST1 MCCC2 PPP1R12C NDUFB6 EHHADH ALDH4A1 ALDH9A1 SPON1 TXN2 MYH6 PDLIM5 OPTN STBD1 MAP1A UCHL1 PERM1 ATIC COL12A1 GAMT KPNB1 NPPA MFN1 PRDX6 NDUFA5 NDUFA13 HSPA8 CSNK2A2 DECR1 ACSS2 NPEPPS DCN COQ8A CKM TGFBI F2 STMN1 SYNPO2 FLNC ATP1A2 HMGCL RAB24 NCAM1 SLMAP
